Source: Rummagene, which extracts columns of genes from supplementary tables. Genes are given as human symbols even where the study used another organism, and not in the table's order.

Genes (26): AKT1, BRCA1, CCND2, CDCA2, CDH1, CDKN1A, CYCS, CYP1B1, E2F1, FGF2, FOXO1, FOXO3, GAB2, GLI2, HSPA8, JAK2, LYN, MCL1, MET, NOTCH1, NPM1, OSM, PTEN, SP1, TOPBP1, TP53
Column: v1.xml-Table_II-Gene_Symbol

Paper: PMC4272340
